Paper: PMC6988311
Source: Rummagene, which extracts columns of genes from supplementary tables. Genes are given as human symbols even where the study used another organism, and not in the table's order.

Column: 12903_2020_Article_1013.nxml--MMP-related_DEGs
Caption: relationships related to MMPs were selected for regulatory network construction. The regulatory network involved **5**  The MMP-related DEGs and DE-miRNAs in the constructed regulatory networkMMP12MMP10MMP7MMP17MMP1MMP9MMP3MMP11MMP13MMP15MMP14MMP8
Genes (12): MMP1, MMP10, MMP11, MMP12, MMP13, MMP14, MMP15, MMP17, MMP3, MMP7, MMP8, MMP9
